Paper: PMC6687853
Source: Rummagene, which extracts columns of genes from supplementary tables. Genes are given as human symbols even where the study used another organism, and not in the table's order.

Column: Table_1.XLS-gene_list_FC-Gene_Code
Caption: for genes with |logFC| > 2.0 and the p < 0.01 are presented in **Table S1**  List of most significant differently expressed genes  Click here for additional data file
Genes (21): CCDC68 STXBP6 GUCY1A2 C6orf62 PTGER4 FOXP2 ZBTB16 LSM12 ZNF385B PKIB ERO1B SHANK2 ADAM7 BEND4 NR5A2 EFNB2 SHISA9 GRIN3A NUDT11 EMP1 SYT4
